Gene lists read by software from the paper's tables and supplementary files (Rummagene). Names were converted to human gene symbols, whatever the organism studied; row order is not kept.

Genes (90): ALDH3A2, ANXA11, APOL1, ASRGL1, ATF3, AZIN1, BACE1, BZW1, C1S, CANX, CAPN1, CD46, CDH2, CIRBP, CLU, CPS1, CTSA, DDX41, DHCR7, ECI2, EIF4A3, EIF4G1, EMP1, EWSR1, FGB, FKBP8, FN1, FNBP1L, FOSB, GCH1, H1-10, H1-2, H2BC5, HADHA, HAT1, HIVEP2, HNRNPH1, HNRNPU, HSD17B4, HSPA8, HSPH1, IL1RN, JUN, JUND, KDSR, KLF2, KRT80, LDHA, LYPLA1, MACROH2A1, MAGED1, MAPRE2, MCCC1, MEA1, MMP2, MTUS1, MXI1, NADSYN1, NAP1L4, NDRG1, NDRG2, NDUFV1, NRBF2, PDCD6, PDHB, PLK2, PPP1R15A, PRNP, RALGDS, RCAN1, REXO2, RHOB, RPL3, SARAF, SHFL, SHPRH, SLC25A46, SLC41A1, SMPDL3A, SYNGR2, TARS1, TF, TRPT1, TSPAN17, UBB, YAP1, YIPF6, ZFP36L1, ZKSCAN1, ZNF254
Column: 10142_2021_781_MOESM7_ESM.xlsx-postRep_vs_preCOR_up-Ensembl_Gene
Caption: 13 downregulated genes. All the differentially expressed genes (DEGs) are listed in Supplementary Table **S3**  (XLSX 160 kb)

Genes (6): ACTL6A, B2M, EEF1A1, FGA, FOSL1, SIGMAR1
Column: 10142_2021_781_MOESM7_ESM.xlsx-postRep_vs_preCOR_down-Ensembl_Gene
Caption: 13 downregulated genes. All the differentially expressed genes (DEGs) are listed in Supplementary Table **S3**  (XLSX 160 kb)

Genes (150): ACTL6A, ADAM9, ADGRL2, AFDN, ANXA5, APOLD1, ASRGL1, ATF3, ATP13A3, ATP6AP2, BACE1, BCL2L11, BMP2, BRD8, BZW1, C19orf12, C1S, C6orf89, CANX, CAPN1, CD46, CDH2, CEP83, CLU, CXCL1, CXCL3, CXCL8, CYP20A1, DAP3, DDC, DDX3X, DHCR7, DHX15, DHX35, DLD, DNAJA4, DNAJB1, DNAJB4, EIF4G1, EMP1, ENAH, ERC1, FAM53A, FBXO5, FGG, FLVCR2, FMR1, FOSB, FOSL1, GADD45A, GLDC, GLYR1, GOLM1, GORASP2, GPHRA, H1-10, H1-2, H3-3B, HADHA, HAT1, HDHD2, HIVEP2, HNRNPU, HSP90AB1, HSPA8, HSPA9, IL15RA, IL32, IL33R, ITM2C, JUN, JUND, KDSR, KIAA0586, KLF11, KLF2, KLF4, KRT80, LDHA, LIF, LNPK, LYPLA1, LYRM1, MAFF, MAGED1, MAPKAP1, MAPRE2, METTL15, MID1, MMP19, MTUS1, MVK, MXI1, MYC, NAP1L4, NDRG2, NDUFA9, NDUFS1, NINL, NKIRAS1, NR4A1, NT5C3B, NUP88, ODC1, P3H1, PARD3, PLSCR4, PPCDC, PPP1R15A, PPP2R5D, PRNP, PROM2, PROSER1, QTMAN, RCAN1, RGCC, RIPOR1, RPL8, RXYLT1, SAE1, SET, SGK1, SH3BP4, SHC1, SHPRH, SIN3B, SLC3A2, SLC41A1, SLC5A1, SMARCA4, SMOX, SPATA6L, SRA1, STK16, TARS1, TF, TIPARP, TMEM50B, TNFAIP3, TPPP3, TSLIG3A, TTI1, UBB, UBE2D3, UBE2V1, ZCCHC17, ZFAND1, ZFYVE1, ZHX3, ZNF254
Column: 10142_2021_781_MOESM7_ESM.xlsx-postRep_vs_postCOR_up-Ensembl_Gene
Caption: 13 downregulated genes. All the differentially expressed genes (DEGs) are listed in Supplementary Table **S3**  (XLSX 160 kb)

Genes (12): ACTL6A, B2M, DGKZ, EEF1A1, EIF2D, FGA, FOSL1, PARD3, PPIL2, PRPF19, SIGMAR1, ZFYVE1
Column: 10142_2021_781_MOESM7_ESM.xlsx-postRep_vs_postCOR_down-Ensembl_Gene
Caption: 13 downregulated genes. All the differentially expressed genes (DEGs) are listed in Supplementary Table **S3**  (XLSX 160 kb)

Genes (9): ALDH3A2, EWSR1, GCH1, HNRNPH1, HNRNPL, POLG, PPIL2, SMPDL3A, TSPAN17
Column: 10142_2021_781_MOESM7_ESM.xlsx-postCOR_vs_preCOR_up-Ensembl_Gene
Caption: 13 downregulated genes. All the differentially expressed genes (DEGs) are listed in Supplementary Table **S3**  (XLSX 160 kb)

Paper: PMC8298250
